Paper: PMC11893943 (part 2 of 2)
Source: Rummagene, which extracts columns of genes from supplementary tables. Genes are given as human symbols even where the study used another organism, and not in the table's order.

Column: 12672_2025_2019_MOESM1_ESM.xlsx-Table_S5-Table_S5_MAGMA_gene-based_test_identified_912_significant_genes_associated_with_BCC
Genes (853): MICB VARS1 SPEM1 UTP4 TMOD1 GALNS CCDC117 PLXNC1 ENTREP2 THOC5 ARL13B LYRM7 CCR6 PADI4 RSF1 CTXN2 MBNL1 HYCC2 RBBP8 VPS9D1 ZC3H18 USP24 TMEM237 SBNO2 EYS CEP63 SLC25A34 PYGB LSM14B BTNL2 SLC44A4 SCAF4 SMIM43 SOX15 PLCL1 RPS6KA4 STK3 DNAH2 UBP1 SENP3 KLF13 CFLAR PTPN22 DOCK2 CEP72 FOSL1 CDKN2B FZD7 CDK10 SCGB1D1 GRHL2 LEKR1 MEPCE EDEM2 DBNDD1 NEURL4 METRN MRPL35 LST1 PHLPP2 NOSIP EDN2 EXOSC9 SPATS2L IFNA1 RPL13 KRT80 KLC2 TGM6 OR6N2 KIF18B NCOA6 ARFGAP2 COPZ2 TRIM43 ATM CD6 EPB41L1 NYAP1 CKAP5 MTMR3 PRPF3 PABPN1L HORMAD2 TCP11 POLD3 DLG4 SMG6 PTPRM ST3GAL4 CDSN ERC1 MAPKAPK5 APBA2 PSG4 PSG2 TFR2 RPL14 MAP6D1 THAP3 RXRB TSTD2 PRRG2 HLA-DQB2 IL9 FBXO43 C2orf66 DAG1 B3GALT4 KANK1 RMI2 COG8 NDUFB3 VWA7 SLC52A1 EIF6 GNB2 SUOX IFT57 TYR FBXO24 ZNF394 DEFB121 GIGYF1 PSORS1C2 C1orf56 AQP11 TRAM1 PPARGC1B MANBAL HLA-DQB1 DAAM2 PARL ENTPD3 PTGES3 MYLK2 KLHL8 RNF166 SIK3 C12orf57 RUVBL1 SDCBP2 PARD3 MCL1 JAZF1 NBPF12 AAMDC ZNF676 SPAG1 TUFT1 GNAT1 INTS4 NR1D1 HEMGN CHD6 BOLA1 FBXL2 AGPAT1 BCL2L12 SGO2 NOTCH4 KY C9 CBFA2T3 APH1A CD109 ATN1 MAP3K12 SCD VPS4A PKP1 EFEMP2 METTL9 H2BC21 CDKAL1 PLCH1 FBXL16 TANGO6 TARS2 IMPDH2 NPIPB5 SLC16A13 SCNM1 ZBTB7B LIPT2 COL25A1 RCAN3 KLHDC8B ACAD10 AGER OTUD7B NF2 CUTA PDF AHCY P2RX2 F13B ZBTB12 SAPCD1 CRIPTO ZSCAN25 PIEZO1 POGLUT3 POLR2E BRCA2 PSMB9 GPR137 HSPB9 ZNF19 ZNF318 FOXS1 NAPEPLD TMEM116 DDB2 KRT82 ZNF789 DCST1 ZBTB10 ZCWPW1 PER1 POLR3E WHR1 SPAG7 RORC ITPKB KRT2 PACS1 SPIRE2 CASKIN2 SPATA33 ZNF778 RAI1 NFKBIL1 MAP2K1 HTR1D HSPA1B CLIC1 KCNMB3 CDC14B MTHFSD EOMES MATN2 HAGHL MAFF ZFHX4 GSK3A DPEP1 BNIPL GPC2 PMPCB INTS8 IRF4 PSG8 CLNS1A HLA-B PHF23 SLC16A11 CPNE7 TPX2 NPAT EFHB GRM5 IRF3 AFF1 SS18L1 VSIR ENSA NOX4 HLA-DQA2 ANKRD45 CDR2 TRMO KCNH3 C20orf173 SLIT3 CLASP2 EEFSEC NIP7 CHMP1A CYP3A4 TNIK ATP10A MC1R ALS2 HTR3D ACTRT3 SP3 NLGN2 RALY CTLA4 KIF6 BCL2L15 CCDC27 PGAP3 GABPB2 HSD17B13 CKS2 ANXA9 BBS7 TRPC4AP CTU2 PDS5B SPMIP7 BACH2 CYP3A7 HSCB PLEKHH3 H3C4 STX19 CASP10 FAIM2 FTCDNL1 FAM227B CASP8 PACSIN3 TUBB3 SNAPC5 DDX39B DOT1L HSH2D SH3GL2 PRSS38 SEMA4D KCNK4 MST1R STMN3 RPRD2 MYO15A MACROD1 HABP4 GRHL1 ATG7 FOXF1 MYH7B OCA2 RAD9A MAML2 ADCY3 AP3D1 MSH5 ATP8B4 TIMM23 AMPD3 CLMP BNC2 FIBP OTUB1 THRA CNBD2 MRPS21 SMC2 CENPT MINDY1 PLA2G6 CDH1 ID4 SNX32 DEFB123 RXFP3 CFL1 GPAT4 MAP1S ATXN2 CUEDC2 RTP3 KRT8 ZNF619 ITPR3 PADI1 PPP3CA RCC2 ACADVL RBM47 GABRG3 ARHGAP40 ANKRD11 SKIC2 SCAF1 SPDYE3 CLK1 PLCB3 TNFSF12 CDC42SE1 GOLGA8B LYSMD1 LSM2 ZFPM1 TNFSF12-TNFSF13 DRC4 CD34 GABRA2 CREB5 KIF1C GINS1 KANSL3 INPP1 RHOU SLC2A4 CYBA DHDDS EHMT2 NCKAP5L YIF1A HLA-DRB1 CCDC180 SHBG TYRP1 TRPM1 HSD17B6 HLA-DOA ABCC5 HLA-DOB SPTBN2 KIAA1958 UNC79 TMEM184B EPHX1 PILRB N4BP2L1 RBM14-RBM4 STK35 ADGRD1 SLC6A18 SLC39A7 PPT2 NFS1 SMYD2 IHO1 DEFB124 ARHGEF10L MSI2 DIS3L LSM3 RPL4 RTEL1 ZNF516 VPS45 ANAPC13 DCST2 XPA PRMT1 AP4B1 KRT75 CYP21A2 KAT2A C6orf15 TMEM102 HSPA1A SEMA6C XPC KRT6C HLA-DRA SYNGAP1 PRKRIP1 GOLGA8M SLC6A19 TRPS1 ACP2 GMEB2 CKAP4 SV2A KRT5 ZPBP HIBCH RNF187 ZNF276 TRIM17 TMEM74 RBM39 CDHR3 MPIG6B IQGAP1 POU5F1 FLI1 KRTAP9-8 ULBP3 YEATS2 APOBEC3A SPATA2L AOX1 CLPTM1L NR4A3 POLH PRDM7 MYNN RAB5C CTSS ST3GAL6 FXR2 CNTLN PI4KB TRIB3 P3H4 MYRIP FBRSL1 ATP1B2 STAG3 ZWILCH PSORS1C1 ASCC2 SLC25A35 MICA MON1A CCRL2 EXOC2 WDR90 ZNF341 ATP6V1G2 RSBN1 AMHR2 CLDN7 ZMAT3 LMBR1 TICAM1 ERBB2 ITGB4 PIP5K1A PTPRS SPACDR NEU1 SLC35G6 AZGP1 FAM110C GOLPH3L HIC1 HMGN2 ZNF208 XBP1 TNFRSF25 NACA CGN WDR46 CIAO3 ZCCHC7 ARHGAP11B FRS2 OAZ3 DSN1 TRIM49 RBM12 RBM6 SNAI3 QRICH1 PSMD4 PROS1 HIPK1 GPANK1 JAGN1 ORC2 TRPC3 TNFSF8 C16orf86 RPL34 BZW1 RGS22 TRIM11 OBSCN CUEDC1 CYP3A5 DNAJC5B LRRIQ4 DXO FCGR1A ENO2 ELP5 RBM4 NSG1 ANP32E KRT85 MCRS1 ERBB3 PSG5 MUC5B CHFR PKNOX2 MITF PHTF1 LY6G6C SACK1C MARK2 CTC1 TNS3 KCNE3 DEF8 CITED4 STAT3 ROCK2 NAA40 DHX58 TCF3 GTF3C3 DAB2 SNTB2 KCNN3 LIN9 RNASET2 TARBP2 PFN1 HLA-DQA1 HERC2 DCLRE1B HSPA1L DNAH10 HMG20B PDGFB PLEKHG5 CELF2 CCHCR1 RING1 ABI2 DCBLD2 BCAS4 SLC6A17 BCL2L1 AMIGO1 HORMAD1 HNF1B USP19 LZTS3 ACTL6B SEMA3F CCDC146 SLC27A3 COX8A CUX1 FYB1 PI16 SHC2 OR4C5 MPP4 H3-4 ZNF469 NDC80 NELFE PRKAG2 ASIP HAS3 LPP DYNC1LI1 XCL2 SMIM15 RAB1B LAMA3 ZNF717 SP1 TSC22D4 VDR TNS2 NCBP1 CSTPP1 SF3B4 IL17REL ZNF10 CYBRD1 TP53 FANCA SH2B3 ANTXR1 MRPL36 KRT77 CPVL AFF4 FADS2 SPAG4 PILRA CABP7 PRIM1 CEP192 TDRKH CERS2 FOXL1 MUS81 TMEM38B COX10 RMDN2 LTF HM13 CTSC CAVIN1 REM1 VPS72 H2BC18 POLR2A TIPIN KRT6B DALRD3 CAMKV STX8 PNMT PARD6G CXXC4 SFTPA2 PLIN3 MEIS1 LRRC31 TCHH SIX2 LTA AKR1C1 FOXP1 ARMH4 TERT AP1G1 CTSK MIXL1 C11orf65 HLA-DRB5 SCAND1 ZBTB25 ZNF408 KCTD18 POLR2J PEBP4 TBC1D28 C2 ADAMTSL4 TCF25 PRR12 PHF20 MTMR11 CUL5 COX4I2 AKAP5 ABHD12 CCDC88B CDKN2A PARD6A MTHFD1 PVRIG WWOX PTPN14 PTBP2 ZBTB22 PHF1 BRAP LRRN2 DEFB119 AMH TSBP1 PPP2R3C LRWD1 FLACC1 CHTF8 EIF4A1 PEAK3 H4C8 TAPBP MYL10 PKHD1 STPG1 LRP4 CNTNAP2 EIF2AK3 CNPY4 TNFSF13 ANKRD29 PKIA CD68 C1orf54 NDUFS6 BAG6 CSNK2B CBX7 HSD17B8 ACSF3 TRAPPC14 APOM CPNE1 HSPA4 TMOD4 ZSWIM4 PRDX5 UQCC1 ZBTB4 SENP7 MAD1L1 ATF6B GDPD3 ZNF28 SETDB1 SLC22A31 CFB ACBD3 KRT6A MCCD1 TRAK2 ROMO1 ALDH2 COL11A2 PFAS EMID1 RGS19 AMOTL1 TAP2 MYRF MPDU1 CD2 TCF19 MYCN LY6G5C FGD2 PLXNA1 DAXX SELP ABHD16A RAB5B CDK15 SPG7 SLC12A7 CROCC GABBR2 LRRC23 NIPAL3 PLEKHO1 MLN ANO1 EIF2S2 CATSPERT RPP30 NAGLU ARNT TIPE2 DVL2 C5orf34 PFKFB3 POLR2K MET LLGL2 PRRC2A PRUNE1 PPIL3 EIF4E3 CEP43 KRT1 STRADB GPX4 EIF1B APOA1 UHRF2 TGM3 LY6G6F FOXK2 SPSB2 TNXB SLC6A3 CYP1B1 LAD1 LAMC1 SLC45A2 LY6G5B ORAI2 RBM5 NSUN3

Column: 12672_2025_2019_MOESM1_ESM.xlsx-Table_S5-Unnamed_1
Genes (848): AMPD3 MCL1 UHRF2 EDN2 PTGES3 LAD1 RALY STRADB ITGB4 P2RX2 CHD6 MEPCE NR4A3 TCHH CD68 CCR6 BRAP TMEM184B ACP2 PDS5B RAB5C MUS81 TUBB3 RBM4 ZBTB12 UQCC1 MLN DRC4 WHR1 POLR2J DOT1L THOC5 ZNF619 MICB COPZ2 SPATA33 ZNF394 MAP6D1 ITPR3 TNFRSF25 HLA-B CDH1 SELP COL11A2 ZBTB10 SDCBP2 MEIS1 CASP10 CDKN2B HLA-DQA1 MAFF C2orf66 SFTPA2 EFHB CYP3A7 TRAK2 ZNF789 NIPAL3 ARHGEF10L SPATS2L ZCCHC7 LY6G5B KRT6A XBP1 SPACDR SPMIP7 MITF CGN TRIM43 SLC12A7 GABRA2 ZNF778 CD109 RNF187 MBNL1 FOSL1 SLC6A19 DAXX SH2B3 SENP3 RING1 CEP72 AP1G1 AKAP5 PLEKHG5 ORAI2 AMH PDGFB PHTF1 MAPKAPK5 RBM14-RBM4 RBM6 CUX1 FBXL16 CPVL PKNOX2 ARNT DDB2 NAPEPLD GPC2 LRRC23 KY ZBTB4 FOXL1 TRIM17 CHFR OR4C5 ZSCAN25 CNPY4 SENP7 TRPC4AP SLC16A11 EFEMP2 LMBR1 RHOU PPARGC1B SPDYE3 EYS SPIRE2 TRIM11 HORMAD2 NCKAP5L PTPRM KCTD18 RPS6KA4 C6orf15 INTS8 TFR2 LZTS3 ZNF408 UTP4 POLH RUVBL1 KAT2A RAI1 DOCK2 TCF25 RNF166 IRF3 GABBR2 SUOX PIEZO1 TAP2 DPEP1 NCOA6 SIK3 BACH2 TCF3 GRHL2 ST3GAL4 LYRM7 PRRC2A MAP3K12 PSG8 QRICH1 HSCB FOXS1 HYCC2 H2BC18 ITPKB ABI2 ADAMTSL4 ENO2 NPIPB5 SPTBN2 RAB1B CLPTM1L RTP3 DAAM2 TRIB3 GOLGA8M HMG20B SLC45A2 CYP3A4 LIPT2 SPATA2L ALS2 GPX4 KIF18B MCRS1 ULBP3 PSG5 ERBB3 PNMT EPB41L1 KRT85 CEP63 SLC44A4 KLHL8 UBP1 ZPBP WWOX PSMD4 NOSIP EIF1B ANAPC13 MYCN RPL4 RPP30 PILRB PGAP3 CYP21A2 ENSA GABPB2 SETDB1 BZW1 CCDC117 PVRIG LY6G5C CATSPERT AGER PI16 NACA AP4B1 HLA-DRA AKR1C1 SCAF1 COX4I2 MTHFD1 PACS1 C1orf56 RPL34 SH3GL2 LEKR1 MAML2 SPSB2 SPEM1 NIP7 CASP8 VWA7 PHF24 PRRG2 ALDH2 SLC35G6 CENPT NDUFS6 EXOSC9 KRT75 HSPA4 MCCD1 RCC2 SP1 EIF2AK3 HSD17B13 GALNS DCLRE1B ACTL6B DALRD3 MRPL35 BNC2 NSUN3 TYR MAP2K1 RPL14 THAP3 IFT57 LRWD1 TCP11 VSIR SGO2 POU5F1 MPIG6B SLIT3 ANTXR1 CCRL2 STK3 F13B EHMT2 PTPN14 CKAP5 ZBTB7B HLA-DRB5 ATN1 DVL2 LYSMD1 ACAD10 FZD7 H4C8 CDC14B PRPF3 JAGN1 PARD3 APH1A HSH2D MC1R PSORS1C2 PARD6A TIPIN GOLGA8B RPL13 KLHDC8B CROCC ATF6B VPS45 TRIM49 DAG1 SEMA6C TPX2 RSF1 AMIGO1 CKS2 NEURL4 PTBP2 ZNF318 DSN1 TARS2 CYP3A5 RAD9A ROMO1 MUC5B KANSL3 SF3B4 NAA40 CNTLN CREB5 BCAS4 CHMP1A PHF20 TGM3 DNAJC5B IQGAP1 ZNF676 COX10 MYH7B OCA2 ZSWIM4 APOM N4BP2L1 KCNN3 TNFSF8 TRPC3 CUEDC2 COL25A1 PFKFB3 CLK1 CKAP4 ZNF341 DAB2 LLGL2 POLD3 C20orf173 FOXP1 SMIM15 PADI4 KRTAP9-8 CDHR3 TSTD2 HTR3D CELF2 PLEKHH3 GMEB2 PSORS1C1 VARS1 ACTRT3 HSD17B6 PER1 NR1D1 HLA-DQA2 CDK10 CXXC4 NOTCH4 PI4KB CIAO3 AMOTL1 APOA1 ASCC2 NLGN2 ZC3H18 KRT1 ZFPM1 TERT SCAF4 HIPK1 SNAPC5 EIF6 ZBTB22 SMIM43 PLCB3 SKIC2 PACSIN3 DEFB124 LSM2 RNASET2 METRN TMEM116 TICAM1 CERS2 RGS19 CEP43 KIF1C WDR90 FCGR1A ZNF717 VDR PMPCB PRDX5 TIPE2 GRHL1 CAMKV MTMR3 ANXA9 DEFB119 PRUNE1 SS18L1 NCBP1 MPP4 FYB1 MPDU1 ENTREP2 KCNK4 UNC79 ANP32E LY6G6C CITED4 PKHD1 CBX7 CDKAL1 PPIL3 HLA-DRB1 MON1A INPP1 SPAG4 PRIM1 PKP1 PRKRIP1 FAIM2 ARHGAP40 CYBRD1 PRMT1 CDR2 CTLA4 SCGB1D1 CPNE7 MATN2 ZFHX4 FANCA HLA-DQB2 ZBTB25 SMYD2 FRS2 ERC1 MYRF HSPA1A USP24 CDC42SE1 LSM14B HIC1 CTU2 SPG7 XPC KCNE3 ENTPD3 LSM3 YEATS2 LPP YIF1A JAZF1 AOX1 XPA PHF23 TDRKH ATP10A MYLK2 C2 C11orf65 KLF13 ST3GAL6 PIP5K1A MAD1L1 P3H4 PTPRS MACROD1 RAB5B KCNMB3 ZMAT3 KIAA1958 STMN3 SPAG1 APOBEC3A EIF4A1 EPHX1 MICA PLA2G6 PLCH1 CTC1 HSD17B8 GDPD3 HEMGN CDK15 KRT6C CNBD2 COX8A BBS7 NOX4 GNAT1 BOLA1 CD2 SLC2A4 DEF8 HLA-DOA ATP6V1G2 FLACC1 RGS22 BCL2L12 CTSS STAG3 TRPS1 SLC52A1 VPS72 DBNDD1 AGPAT1 GRM5 TNS3 PEAK3 RXFP3 ABHD16A ZNF276 OR6N2 CTSC ASIP RXRB STK35 ATXN2 PFN1 SP3 FBXL2 SEMA3F ORC2 CLNS1A NDUFB3 ROCK2 FLI1 RSBN1 EDEM2 LTF PTPN22 DCBLD2 EIF4E3 TANGO6 OBSCN POLR2E SHC2 RTEL1 HAS3 BTNL2 CFL1 DCST1 C5orf34 ELP5 C9 PLCL1 DEFB123 AFF4 GSK3A HIBCH BNIPL DDX39B DEFB121 HLA-DQB1 ATP1B2 RBM5 SNTB2 TSC22D4 SIX2 C1orf54 TGM6 KRT82 ZNF28 ARFGAP2 ATP8B4 TRAPPC14 STX8 HERC2 SOX15 LY6G6F-LY6G6D TMEM102 CYBA CUTA CPNE1 PRKAG2 IL9 NFKBIL1 FOXK2 GINS1 AZGP1 LAMC1 XCL2 LRRN2 CSTPP1 PPT2 SLC25A34 IRF4 MIXL1 FBXO24 KRT8 CSNK2B GNB2 PHF1 LRRIQ4 COG8 FBXO43 CNTNAP2 LAMA3 TRPM1 ZNF208 CCHCR1 MTMR11 RBBP8 RPRD2 CLIC1 MST1R PARD6G SAPCD1 MYRIP FTCDNL1 ABCC5 CBFA2T3 PPP3CA H3-4 TP53 ANKRD11 DIS3L CUEDC1 EOMES CHTF8 STAT3 STPG1 RORC VPS4A SV2A SEMA4D LTA DNAH10 ADCY3 DCST2 EMID1 SPAG7 BCL2L15 EIF2S2 DNAH2 PADI1 POGLUT3 HORMAD1 ERBB2 USP19 QARS1 MYL10 PEBP4 TRMO NYAP1 CD6 AHCY TNFSF13 ACADVL MRPL36 APBA2 WDR46 SLC27A3 RBM39 SACK1C TUFT1 BRCA2 HM13 MSH5 MARK2 NELFE TNFSF12-TNFSF13 SLC39A7 H2BC21 SYNGAP1 KANK1 FGD2 FIBP KRT5 CTXN2 CLASP2 TMOD4 KRT77 IL17REL ACSF3 CCDC146 SMC2 ZNF10 SLC6A18 H3C4 SLC6A17 SLC22A31 TMEM38B MANBAL CDSN CUL5 GPR137 DHDDS STX19 FAM110C PRR12 MSI2 C16orf86 KLC2 PSG2 PLIN3 VPS9D1 SLC25A35 POLR3E INTS4 CFB ZNF19 ATG7 KRT80 PDF NAGLU METTL9 ABHD12 NFS1 ADGRD1 KRT6B ANKRD45 LST1 CYP1B1 HLA-DOB MTHFSD HSPA1L BAG6 NF2 TYRP1 PLXNA1 PRSS38 ARL13B TMOD1 SNX32 HMGN2 TNIK CFLAR PROS1 CD34 TRAM1 PSMB9 KIF6 RMI2 MYO15A SNAI3 HABP4 PPP2R3C AMHR2 TSBP1 IHO1 NDC80 NEU1 TNFSF12 SLC16A13 IMPDH2 FXR2 TAPBP LY6G6F EXOC2 ZCWPW1 HTR1D RBM12 C12orf57 IFNA1 CDKN2A CEP192 TNXB PILRA HAGHL PKIA CTSK NSG1 CAVIN1 SHBG TMEM237 B3GALT4 NPAT GTF3C3 TMEM74 CCDC27 RMDN2 DYNC1LI1 RCAN3 BCL2L1 TNS2 KRT2 GOLPH3L TCF19 MYNN CLMP DXO FBRSL1 HSPA1B PARL CASKIN2 AAMDC OTUB1 FAM227B LRRC31 THRA ID4 CLDN7 GIGYF1 DHX58 GPANK1 CRIPTO AQP11 EEFSEC PLXNC1 SBNO2 PFAS TARBP2 REM1 MAP1S SMG6 DLG4 PSG4 TBC1D28 SCD ACBD3 AFF1 AP3D1 PABPN1L RBM47 FOXF1 POLR2A MINDY1 GPAT4 SCAND1 GABRG3 MET ARMH4 PYGB ATM PRDM7 PHLPP2 POLR2K FADS2 PLEKHO1 LRP4 ZNF516 ANO1 ANKRD29 CABP7 SLC6A3 ZWILCH LIN9 ZNF469 CCDC88B OAZ3 CCDC180 KCNH3

Column: 12672_2025_2019_MOESM1_ESM.xlsx-Table_S6-Table_S6_MAGMA_gene-based_test_identified_506_significant_genes_associated_with_BCC_in_the_replicated_stage
Genes (477): ZBTB12 DHX35 KNL1 ZBTB7A CLK1 ZNF276 CDSN CSTPP1 KRT5 ZPLD1 CALCRL LIMA1 AHCY PPP1R16B HORMAD1 RAI1 CASZ1 CCR6 PHOX2A TOP3A SNTA1 SPG7 XPO7 SART1 GSS ZNF365 SHMT1 HYCC2 FANCA SEMA6C CEP43 ARAP3 GNL1 NREP MYNN RXRB ZMIZ1 ST3GAL6 HLA-DRB1 ATG13 FAM185A CDKN2B TRIM11 DLGAP4 TICAM1 MPP4 USHBP1 ENTPD3 CHRM4 ZPBP PACSIN3 LMX1A SOCS1 TOB2 TSBP1 ANKLE1 LLGL1 DDA1 SSBP3 IFNA5 SMCO4 NELFE PRPF18 LAMA3 CLIC1 SLC12A6 C2 GORAB SLC45A2 ITCH SPATA2L RELA BTNL2 RAET1L CDC42SE1 TANGO6 PMM1 PAIP1 SPATA33 CTSK HEATR3 NPLOC4 TRPC3 MUCL3 STK35 PSORS1C2 EEIG1 FGF8 C5orf34 CTBP1 MAPRE1 RPL13A AP5B1 WDFY3 MUS81 SLA2 KRT6C BPIFB4 FADS2 MAD1L1 ADAMTS3 DEFB136 LRRC31 KPNA5 GRHL2 RPL14 BAHD1 VARS1 CFLAR NECAB3 PHF20 ATPAF2 DRC4 PSMD4 ZNF341 TOM1L2 EHMT2 PRDM7 EDDM3B FRMD4A ENSA CD109 DNAH2 BCL2L15 ARL3 HLA-DQB2 ANKRD11 ZNF619 FAM186A COQ8A APEH RMDN2 TNS3 GOLPH3L LPP CDK10 PCDHGC3 CFB ZFHX4 RXRG IRF4 HLA-DQB1 NR1I2 SCNM1 PRDX5 RSBN1 AAR2 PRM1 RNF187 PNOC TGIF2-RAB5IF AMBRA1 DEF8 CHMP4B DEFB134 RPS6KA4 EIF6 EDEM2 LYPLAL1 FLT3LG PRPF3 TCTA VWA7 IFNA4 PES1 ADORA2A KAT5 UPB1 GABARAP CD200 ADCY3 LRRC34 PIGU CERS2 IRF3 TRAK2 BNIPL GAL3ST1 BNC2 PPP1R14B ACTRT3 EXOC2 AMT BCL2L12 BPIFA1 DRC3 DNAJC16 EPB41L1 TAF1B PPIL3 SMCR8 PHF5A LRRIQ4 DRG2 POT1 AGMAT PCDHGC4 MYO15A OVOL1 RNASET2 ACSS2 NCKAP5L EPB41L4A SUN5 CD6 RNASEH2C CTSS MAP1LC3A ARFGAP2 SNX32 KRT85 SCAF1 NDUFS5 BCAS4 MYO1H SAMD10 KRT1 C4B PRUNE1 RMI2 CATSPERZ AKAP13 EFEMP2 POGLUT3 HARBI1 AMOTL1 MST1 TRPC4AP ATG7 TRMT112 TNFSF13 SPAG4 C1orf56 PAG1 CD68 ALKAL2 VPS9D1 DSN1 HLA-A DPM2 PXMP4 PRPF6 PIP5K1A SMCO1 ZFPM1 SCAND1 MICU1 DCLRE1B TAL1 GGT7 ARID2 FILIP1L NFS1 KRT75 SPMIP9 WHR1 MIEF2 MICA RAD23B LRP5 ATP8B4 CDK5RAP1 GID4 CFL1 KBTBD11 BBS7 SPTBN2 DDI2 CCDC32 SYN3 SACK1D FYB1 HLA-DOB ABHD8 VPS72 RBBP8 NCOA6 MARK2 BPIFB6 DGKZ FAIM2 HLA-E TGM3 TGIF2 MT1X RAPSN PADI4 TENT4B SREBF1 SSPN L3MBTL3 BAD RNF31 SKIC2 BANF1 PRR3 RCC2 PSORS1C1 MYO9B FOSL1 RALY CASP10 MRPL11 TARS2 FOXK1 RFK SLC6A18 FOXP1 B4GALT7 GABPB2 PLCB3 GPX4 NOX4 GPR137 GRM5 AP4B1 CNBD2 GULP1 HLA-DQA1 DIP2B THAP10 KRT6B UBAC2 TNN HIBCH FLII TYR ORC2 FBXO43 FADS3 EFCAB8 CPNE1 HAL ARNT ASXL2 E2F1 PCDHGC5 CATSPERT SMARCAD1 MPDU1 BRCA2 DNAJC17 SOX15 TUBB3 SMIM14 RPS11 GABBR1 PROCR TNFSF8 HAUS8 MLLT3 DIAPH1 ZNF512B GPR180 FADS1 CYP1B1 PIAS4 HAUS2 GPX1 FBRSL1 DCST1 SBNO2 VMO1 SMC2 EIF2S2 KRT6A RGS22 HLA-DQA2 CMSS1 TAP1 GPR183 RAB5IF PTPN22 PLCL1 FOXO6 NANS FAM174A BACH2 CTLA4 FLACC1 RNF19A HLX GPR137B TCF19 RIN1 DLG4 CDKN2A ANXA9 STRADB MYH7B PSMB9 BPIFB3 CBFA2T2 CPNE7 CCDC88B ATF6B RBM39 IRF7 DYNLRB1 KRT82 DCST2 TMOD1 DOCK9 PPARGC1B JDP2 SIPA1 FRMD6 SETDB1 TERT TMEM86B ANXA5 RBM12 SNAP23 ACP1 ANO8 PCNX3 C6orf15 ASIP XPA MAP2K2 ACTL10 NDUFB3 RHOU POLR2K BPIFA3 ALKBH5 CENPW ULBP3 CASP8 TMEM237 CHMP1A ITPKB NDRG3 CASP9 HLA-B CLPTM1L MINDY1 STING1 POU5F1 BABAM1 ZNF106 ICOS RNF112 SP4 BZW1 CCHCR1 RPRD2 SPIRE2 ZBTB7B TAP2 CPEB4 SPMIP7 TEKT4 MCU PHTF1 RPN2 HLA-DRA ZNF469 TP53 PLEKHM2 ZSWIM4 GATA3 LYSMD1 IRAG2 ECM1 ZBTB10 VDR PRSS16 NICN1 DPEP1 C11orf65 IL2RB DBNDD1 SPAG1 FCHSD1 KRT2 MUC22

Column: 12672_2025_2019_MOESM1_ESM.xlsx-Table_S6-Unnamed_1
Genes (476): IRF7 ZBTB7A SAMD10 MAP1LC3A POGLUT3 KRT2 TYR TRPC4AP ASXL2 PHF20 TCTA SMCR8 NCOA6 RBM39 PRPF6 SPAG4 MT1X AKAP13 PSORS1C2 CCDC88B TMEM237 SPTBN2 SPMIP9 MLLT3 THAP10 WHR1 ZNF469 DEF8 PTPN22 SPG7 BABAM1 SEMA6C BRCA2 CDK10 TAP2 MYNN LYSMD1 PRM1 TMOD1 CEP43 TERT LYPLAL1 GGT7 PCDHGC3 CHMP4B C5orf34 STK35 HLA-A CFLAR MUC22 CPEB4 DNAJC17 EPB41L1 EHMT2 CPNE1 VDR ANXA5 DRC3 CASZ1 LRP5 DPM2 ZFHX4 MIEF2 GRHL2 HAL ZBTB7B L3MBTL3 MYO15A PLCL1 HARBI1 PCDHGC5 POLR2K EPB41L4A PNOC KRT85 PRUNE1 TRMT112 KRT82 CTLA4 BPIFB3 C2 HLA-E RAET1L GPR137B HLA-DQA2 ULBP3 BTNL2 SP4 SIPA1 ITCH TMEM86B CMSS1 BAHD1 TP53 SMIM14 CCR6 PIGU LRRC31 PES1 FLT3LG ADCY3 ACP1 ABHD8 DCLRE1B VPS72 PRPF3 RNF112 LMX1A CD6 CERS2 MYO1H CASP9 SCAND1 PLCB3 DIAPH1 IRAG2 FCHSD1 EFEMP2 PAG1 C11orf65 PHOX2A LAMA3 PLEKHM2 CPNE7 GABARAP FOXP1 AP4B1 ACSS2 SMC2 ZPLD1 MAD1L1 ARID2 SUN5 GRM5 MAP2K2 VMO1 SNAP23 TEKT4 SPATA2L GAL3ST1 PMM1 DSN1 PSMB9 RNF19A DGKZ GPR180 CLIC1 TRIM11 JDP2 FBRSL1 AGMAT GNL1 MPDU1 GPR183 SLC12A6 PCDHGC4 KRT75 ZSWIM4 CTBP1 ATF6B RALY POU5F1 SREBF1 BCL2L15 MUS81 PADI4 AHCY KAT5 SPATA33 C6orf15 HLA-DOB SETDB1 LLGL1 PPP1R14B XPO7 ARFGAP2 DNAJC16 GPX1 PPARGC1B EIF2S2 IRF3 POT1 SBNO2 MICU1 BPIFB6 ECM1 SPMIP7 MST1 CD68 BACH2 PXMP4 EEIG1 TSBP1 SLC6A18 TNS3 DPEP1 ATPAF2 PPP1R16B MYO9B SKIC2 RBBP8 RBM12 CENPW HLA-DQA1 TAF1B ENSA SACK1D ICOS UPB1 DLG4 SOX15 ATG7 NDUFS5 NPLOC4 FANCA FRMD4A HLX BPIFA3 RPRD2 HYCC2 CHRM4 ANO8 EIF6 DCST1 DNAH2 MAPRE1 HLA-B FADS3 PACSIN3 MRPL11 TARS2 KRT5 KRT1 SLA2 CD109 AMBRA1 RCC2 ALKBH5 CDC42SE1 RMDN2 USHBP1 BZW1 CDK5RAP1 FILIP1L ARL3 FAM174A HAUS2 COQ8A TANGO6 KRT6A ALKAL2 TRAK2 DEFB134 B4GAT1 PSORS1C1 MICA DDI2 ATG13 HLA-DRA EXOC2 TGIF2-RAB5IF TGM3 PRSS16 MYH7B RPS6KA4 SCAF1 ORC2 GPR137 EDDM3B TAL1 VPS9D1 ST3GAL6 RGS22 PAIP1 PCNX3 TENT4B SHMT1 DEFB136 RAD23B CFB RNF31 TUBB3 SSBP3 FYB1 PRPF18 NELFE B4GALT7 MUCL3 ZNF276 FOSL1 KNL1 CSTPP1 PRDX5 HAUS8 NR1I2 ATP8B4 CLPTM1L LPP FLII SYN3 DCST2 ANXA9 CDKN2B RNASET2 TAP1 DRG2 IRF4 CALCRL BNC2 ZNF341 AMOTL1 RPN2 MINDY1 OVOL1 KBTBD11 ENTPD3 SPIRE2 CATSPERZ WDFY3 RSBN1 ACTRT3 CATSPERT C4B CHMP1A APEH NANS RHOU AMT CASP8 KRT6C NICN1 BCAS4 FOXO6 SLC45A2 RNASEH2C CCHCR1 ZBTB10 AP5B1 SMCO1 FBXO43 PSMD4 PRDM7 NCKAP5L SART1 GOLPH3L RELA UBAC2 DLGAP4 ARNT EDEM2 ITPKB GPX4 NOX4 HLA-DQB2 RPL13A CTSK TOB2 TOM1L2 IFNA4 CYP1B1 NREP BNIPL RMI2 TICAM1 CBFA2T2 HLA-DQB1 SNTA1 FAM185A MARK2 SMCO4 ZPBP GABBR1 RFK TRPC3 TNN CDSN TNFSF8 CDKN2A NFS1 ADORA2A ANKRD11 HORMAD1 RAPSN SOCS1 CCDC32 BPIFB4 LRRIQ4 SNX32 PIAS4 RNF187 DRC4 DBNDD1 FRMD6 ARAP3 FADS1 DDA1 SSPN GATA3 RAI1 STING1 TGIF2 RPS11 PRR3 NECAB3 CD200 AAR2 ZNF512B FAM186A CTSS LIMA1 TCF19 CNBD2 PROCR GULP1 IL2RB FLACC1 TOP3A BBS7 HLA-DRB1 ZBTB12 HIBCH BPIFA1 C1orf56 FADS2 HEATR3 ZNF619 MPP4 CFL1 CASP10 ZFPM1 TNFSF13 ZNF106 GID4 BANF1 NDRG3 BCL2L12 EFCAB8 FAIM2 FOXK1 RPL14 ASIP GORAB STRADB ZNF365 BAD DHX35 RAB5IF NDUFB3 PHF5A KRT6B E2F1 MCU RXRG ADAMTS3 VWA7 PPIL3 DIP2B DOCK9 IFNA5 FGF8 XPA SPAG1 ANKLE1 GSS PHTF1 RXRB KPNA5 PIP5K1A DYNLRB1 ZMIZ1 LRRC34 GABPB2 CLK1 RIN1 VARS1 SMARCAD1

Column: 12672_2025_2019_MOESM1_ESM.xlsx-Table_S7-Table_S7_The_results_of_SMR_analysis; 12672_2025_2019_MOESM1_ESM.xlsx-Table_S7-Unnamed_1
Genes (18): KLHL8 FLACC1 HSCB PLA2G6 CDK15 CYBRD1 CATSPERT FZD7 AFF1 HSD17B13 TMEM184B CASP8 TMEM237 CASP10 STRADB MAFF XBP1 TRAK2

Column: 12672_2025_2019_MOESM1_ESM.xlsx-Table_S8-Table_S8_The_results_of_SMR_analysis_in_the_replicated_stage; 12672_2025_2019_MOESM1_ESM.xlsx-Table_S8-Unnamed_1
Genes (7): CASP10 FLACC1 STRADB CATSPERT CASP8 TRAK2 TMEM237

Column: 12672_2025_2019_MOESM1_ESM.xlsx-Table_S9-Table_S9_The_results_of_Bayesian_colocalization_analysis
Genes (11): TMEM184B ANTXR1 AFF1 FLACC1 TRAK2 CASP8 MAFF CYBRD1 HSCB HSD17B13 PLA2G6

Column: 12672_2025_2019_MOESM1_ESM.xlsx-Table_S11-Table_S11_The_functional_pathway_analysis_of_identified_genes
Genes (9): MAFF CASP8 CYBRD1 PLA2G6 TMEM184B AFF1 TRAK2 HSD17B13 HSCB

Column: 12672_2025_2019_MOESM1_ESM.xlsx-Table_12-Table_S12_Disease_connection_of_identified_genes_in_mouse; 12672_2025_2019_MOESM1_ESM.xlsx-Table_S13-Table_S13_Identification_of_druggable_genes
Genes (10): FLACC1 TRAK2 CYBRD1 PLA2G6 CASP8 MAFF HSD17B13 HSCB TMEM184B AFF1
